Paper: PMC7073235
Gene lists read by software from the paper's tables and supplementary files (Rummagene). Names were converted to human gene symbols, whatever the organism studied; row order is not kept.

Column: cancers-12-00341.nxml--Gene
Caption: miRNA-30e-5p, miRNA-10b-5p and miRNA-31-5p having relationships with 5-FU, a fundamental chemotherapeutic medicine for CRC. **Table 2**  miRNA predicted biomarkers and their target genes for 5-FU therapy resistanceMSH2BCL2PTENSpry2PDCD2BIMFIH-1
Genes (6): MSH2, HIF1AN, BCL2, PDCD2, BCL2L11, PTEN
